Paper: PMC10510250
Source: Rummagene, which extracts columns of genes from supplementary tables. Genes are given as human symbols even where the study used another organism, and not in the table's order.

Column: 12906_2023_Article_4150.nxml--Gene
Caption: On day **1**  List of murine primers used in quantitative qRT-PCR experiments [34–38]TNF-αRewardIL-1βIL-6IL-10CXCL4CXCL10ICAM-1VCAM-1CD36GAPDH
Genes (7): ICAM1, CD36, IL6, CXCL10, GAPDH, PF4, IL10
